Gene lists read by software from the paper's tables and supplementary files (Rummagene). Names were converted to human gene symbols, whatever the organism studied; row order is not kept.

Genes (1977): ABCB4, ABCB7, ABCC12, ABCC2, ABCC3, ABCC4, ABCD2, ABHD12, ABHD2, ABHD4, ABI1, ABI3BP, ABL2, ABLIM1, ABRA, ABTB2, ABTB3, ACAT2, ACKR3, ACP7, ACSM6, ACTBL2, ACTN4, ACVR2A, ADAM10, ADAM12, ADAM9, ADAMTS14, ADAMTS16, ADAMTS18, ADAMTS3, ADAMTS6, ADAMTS8, ADAMTSL1, ADAMTSL3, ADAMTSL4, ADCY2, ADCY9, ADGRG6, ADGRL1, ADGRL2, ADGRL3, ADM, ADRA1B, ADRA1D, ADRA2A, ADRB2, ADTRP, AFAP1, AFAP1L2, AGA, AGAP1, AGAP3, AGBL4, AGK, AGPAT5, AGPS, AGR3, AHNAK, AHR, AIG1, AJUBA, AK2, AK5, AK9, AKAP10, AKAP12, AKAP5, AKAP7, AKAP9, AKIP1, AKT3, ALCAM, ALDH3B1, ALDH8A1, ALOX5AP, ALPK2, AMIGO2, AMOT, AMOTL1, AMOTL2, ANAPC1, ANGPT2, ANK1, ANK2, ANK3, ANKFY1, ANKH, ANKRD1, ANKRD10, ANKRD13A, ANKRD2, ANKRD28, ANKRD33B, ANKRD46, ANKRD50, ANKRD52, ANKRD55, ANKS1B, ANO4, ANTXR2, ANXA1, ANXA2, ANXA3, ANXA5, AOPEP, AP1G1, AP3M2, AP4S1, APAF1, APBA2, APBB2, APCS, APH1B, APLN, AR, ARB2A, ARFGAP2, ARHGAP10, ARHGAP12, ARHGAP17, ARHGAP18, ARHGAP29, ARHGAP31, ARHGAP42, ARHGEF26, ARHGEF28, ARHGEF3, ARID1A, ARID1B, ARID3B, ARID5B, ARK2C, ARK2N, ARL15, ARL4A, ARL4C, ARL6IP6, ARMH4, ARNT2, ARPP21, ARSJ, ART4, ARTN, ASAP1, ASB1, ASB3, ASB5, ASIP, ASMT, ASTN2, ATF1, ATF3, ATOX1, ATP10D, ATP13A2, ATP1A2, ATP23, ATP2B4, ATP2C1, ATP5MC3, ATP8B1, ATXN1, ATXN10, ATXN7L1, AUTS2, AXL, AZIN1, AZIN2, B3GALNT2, B3GALT2, B3GLCT, B4GALT4, BAALC, BACH1, BACH2, BAG3, BANP, BARHL2, BAZ2B, BBS9, BCAP29, BCAR1, BCAR3, BCAT1, BCHE, BCKDHB, BCL10, BCL2, BCL2L1, BCL2L13, BCL6, BCOR, BDH1, BET1, BFSP1, BICC1, BICRA, BIN2, BIRC3, BLK, BMAL1, BMAL2, BMP7, BMPR1B, BMS1, BMX, BNC2, BNIP3L, BOK, BRAP, BRINP1, BRWD3, BTBD9, BTF3, C11orf71, C12orf75, C12orf76, C15orf40, C18orf63, C19orf33, C1D, C1GALT1, C1QTNF7, C1orf116, C1orf185, C1orf94, C20orf203, C22orf23, C2CD3, C3orf52, C4orf51, C6orf118, C8orf58, C8orf89, CA10, CA11, CABCOCO1, CABLES1, CABYR, CACHD1, CACNA2D1, CACNG4, CADM1, CALCRL, CALD1, CALM2, CALML3, CAMK2D, CAMK2G, CAMK4, CAMTA1, CAPN13, CAPN2, CAPZA3, CARMIL1, CASK, CASP12, CAST, CAV2, CAVIN1, CAVIN4, CBLC, CBR4, CBX5, CC2D2A, CCDC112, CCDC12, CCDC34, CCDC59, CCDC62, CCDC7, CCDC80, CCDC81, CCDC97, CCDC9B, CCN1, CCN2, CCN6, CCND1, CCND3, CCNG2, CCNH, CCNY, CCSER2, CD200, CD247, CD2AP, CD34, CD36, CD44, CD83, CD96, CDC42EP3, CDC50A, CDCA7, CDCP1, CDH1, CDH13, CDH2, CDH4, CDH5, CDH6, CDH7, CDH8, CDIN1, CDK15, CDK17, CDK6, CDKN3, CDR2, CDV3, CEMIP2, CENATAC, CENPA, CENPN, CEP112, CEP192, CEP57, CEP63, CEP85, CEP85L, CFAP20DC, CFAP300, CFAP91, CFAP95, CFL2, CFTR, CGN, CGNL1, CHCHD3, CHCHD6, CHD6, CHKA, CHMP5, CHMP6, CHN1, CHN2, CHP1, CHRD, CHRM3, CHRNA1, CHRNA10, CHRNB3, CHST11, CHSY1, CHSY3, CIITA, CIMIP1, CITED2, CLASP1, CLASP2, CLCN3, CLDN1, CLDN23, CLEC16A, CLEC3B, CLIC5, CLIP2, CLIP4, CLMN, CLSTN1, CLXN, CMIP, CMSS1, CMTM4, CNIH3, CNN3, CNOT12, CNR1, CNST, CNTN1, COG3, COG7, COL11A1, COL18A1, COL5A3, COL6A5, COL8A1, COL9A1, COLGALT2, COMTD1, COPS2, COPS6, COQ2, CORO1C, COTL1, CPA1, CPA5, CPA6, CPED1, CPM, CPO, CPOX, CPQ, CRADD, CREB1, CREB3, CREB5, CREBBP, CREBL2, CRHBP, CRIM1, CRISPLD2, CRPPA, CRTAM, CRYGN, CSMD3, CSNK1A1, CSNK1G3, CSRP1, CST3, CTAG1B, CTAGE1, CTHRC1, CTIF, CTLA4, CTNNA2, CTNNA3, CTNNAL1, CTNND1, CTNND2, CTSL, CTSO, CTTNBP2NL, CUBN, CUEDC1, CUL4B, CWC22, CXCL13, CXCL6, CXCL8, CYP24A1, CYP27A1, CYSLTR2, CYTH3, DAAM1, DAB1, DACH1, DACT1, DAGLB, DAP, DAPK3, DCAF17, DCBLD2, DCC, DCLK1, DCLK3, DCP2, DCT, DDAH1, DDX10, DDX18, DDX47, DDX5, DDX52, DEFB115, DEK, DENND1A, DENND1B, DENND2A, DENND2B, DENND3, DENND5B, DERA, DESI2, DGKD, DHFR2, DHRS12, DHX15, DHX8, DIABLO, DIAPH1, DIAPH3, DIO2, DIP2B, DIPK1A, DIRAS2, DIRAS3, DIS3L2, DKK1, DKK3, DLG1, DLG5, DNAH12, DNAH5, DNAH7, DNAJC1, DNAJC6, DNAJC7, DNMT3B, DOCK1, DOCK10, DOCK2, DOCK5, DPF1, DPF3, DPP4, DPYSL2, DRD2, DSEL, DSG1, DST, DTNB, DTWD1, DUSP1, DUSP10, DUSP14, DUSP5, DYM, DYNC1H1, DYNC2LI1, EBF1, EBNA1BP2, ECHDC1, ECT2, EDIL3, EDN1, EED, EFCAB11, EFCAB13, EFCAB5, EFHC1, EFNA5, EGF, EGFLAM, EGFR, EGLN1, EGLN3, EHD4, EHF, EIF2AK1, EIF3F, EIF4E2, EIF4G3, ELAPOR1, ELAVL2, ELFN2, ELL, ELMO1, ELP2, EML1, EML2, EMP1, EN1, ENAH, ENTPD4, ENTPD7, EP400, EPAS1, EPB41L2, EPB41L5, EPDR1, EPG5, EPGN, EPHA2, EPHA3, EPHA4, EPHA5, EPHA7, EPN2, EPO, EPS15L1, EPS8, ERBIN, ERC2, ERCC2, ERG, ERG28, ERI3, ERICH3, ERRFI1, ESRP2, ESYT2, ETAA1, ETS1, ETV1, ETV6, EVA1A, EVC, EVI2A, EVL, EXOC4, EXOC6, EXOC6B, EXPH5, EXT1, EYA2, F2RL1, F3, FABP12, FADD, FAHD2A, FAM107A, FAM114A2, FAM120B, FAM124B, FAM133B, FAM135B, FAM13C, FAM180A, FAM222B, FAM3C, FAM50B, FANCC, FAR2, FARP1, FASLG, FAT1, FAT3, FAT4, FBLN7, FBXL2, FBXO25, FBXW7, FCHO2, FEM1C, FERD3L, FEZ2, FGF14, FGF2, FGFR2, FGFR3, FGGY, FH, FHAD1, FHIP1A, FHIP2A, FHIT, FHL2, FIGN, FILIP1, FJX1, FLG, FLNB, FLRT3, FMN1, FMO1, FNBP1, FNDC3B, FNDC9, FNIP1, FNIP2, FOLR3, FOSL2, FOXB1, FOXC1, FOXD4L5, FOXI1, FOXL1, FOXN3, FRMD3, FRMD4A, FRMD5, FRMD6, FRYL, FSCN1, FSIP1, FSIP2, FST, FSTL5, FTSJ1, FUT8, FUT9, FYCO1, FZD2, FZD4, GAB2, GABRG3, GAD1, GADD45B, GADL1, GALNT10, GALNT15, GALNT17, GALNT2, GALNT3, GALNT5, GALNT6, GALNT7, GALNTL6, GAP43, GASK1B, GATA3, GBA3, GBE1, GBF1, GCK, GDNF, GFOD2, GFRA1, GGH, GIT2, GJA1, GJD4, GK5, GLCCI1, GLI2, GLIPR1, GLIPR2, GLIS3, GLRB, GLS, GNA12, GNA14, GNAL, GNB5, GOLGA4, GOLGA7, GOLIM4, GOLM1, GPATCH2, GPC1, GPC6, GPD2, GPN1, GPR151, GPR171, GPR22, GPR37L1, GPR45, GPR87, GRB14, GREB1L, GREM1, GRHL2, GRHL3, GRIA1, GRIA2, GRID2, GRIK2, GRIK4, GRIN3A, GRIP1, GRK3, GRM7, GRPR, GSDMC, GSG1, GSN, GSTM4, GTF2H5, GTF3C4, GUCY1A2, GULP1, H1-2, H2AC4, HAND2, HAS2, HCAR2, HCN2, HDAC2, HDAC9, HDGFL1, HEATR1, HEATR5A, HECTD1, HECTD4, HECW2, HEG1, HERC3, HEXB, HHAT, HIBADH, HIPK2, HIVEP3, HJV, HKDC1, HLA-DRB5, HMCN1, HMGA2, HMHB1, HMOX2, HNMT, HOPX, HOXB1, HPCAL1, HPS1, HPX, HRH1, HS1BP3, HS3ST2, HS3ST3A1, HS3ST5, HS6ST1, HSF2BP, HSPA12A, HSPA5, HSPG2, HTR1D, HTR2A, HYI, ICE1, ID1, ID3, IFFO2, IFIT3, IFNG, IFNK, IGF1, IGF1R, IGF2BP3, IGFBP3, IGFL3, IGSF10, IKBKB, IL18, IL1R1, IL21, IL24, IL7R, ILDR2, INPP4A, INPP4B, INPP5A, INSIG1, INSYN2B, INTS14, IPCEF1, IPMK, IPO8, IQCJ-SCHIP1, IQGAP2, IRF1, IRS2, IRS4, IRX1, IRX3, ITFG1, ITGA2, ITGA3, ITGAV, ITGB1, ITGB2, ITGB3, ITGB5, ITGB6, ITGB8, ITGBL1, ITPR2, ITPRID2, ITSN1, IWS1, JADE1, JAK1, JAKMIP2, JARID2, JCAD, JPH2, KANK1, KATNAL1, KCMF1, KCNA4, KCNE4, KCNG2, KCNH1, KCNIP1, KCNIP3, KCNIP4, KCNJ12, KCNJ16, KCNJ2, KCNJ6, KCNK9, KCNMA1, KCNMB4, KCNQ5, KCNT2, KCNU1, KCNV1, KCTD1, KCTD4, KDM4C, KDM5C, KDR, KHDRBS3, KIAA0825, KIAA1217, KIAA1328, KIAA1549L, KIAA1614, KIAA1958, KIAA2012, KICS2, KIF13A, KIF13B, KIF25, KIF2B, KIF5C, KIF6, KLF12, KLF5, KLF6, KLF7, KLHL38, KPNA6, KRABD4, KRCC1, KRT80, KRT86, KSR1, KTN1, LACTB, LAMA3, LAMB1, LAMC1, LANCL1, LAPTM4A, LARP1B, LATS2, LAYN, LBH, LCA5, LCOR, LCORL, LDLR, LDLRAD3, LEMD2, LEPROT, LGALSL, LGI1, LHCGR, LHFPL1, LHFPL6, LHFPL7, LHX2, LIF, LIMA1, LIMCH1, LIMD1, LIMS1, LIPC, LLPH, LMNTD1, LMOD2, LNPEP, LNPK, LOC728392, LOXL4, LPCAT2, LPP, LRATD2, LRIG2, LRIG3, LRMDA, LRP1B, LRRC17, LRRC20, LRRC4C, LRRC58, LRRC75A, LRRC8D, LRRCC1, LRRFIP1, LRRN3, LRRTM3, LRTM1, LSAMP, LSM3, LSM6, LTBP2, LUM, LURAP1L, LY6K, LYPD1, LYRM1, LYST, LYZL1, MACC1, MACF1, MACROD2, MAD1L1, MAD2L1, MAEA, MAF, MAFK, MAGEB17, MAGEB2, MAGEF1, MAGI1, MAGOHB, MAMDC2, MAML3, MAN2A1, MANF, MAP2, MAP2K6, MAP3K1, MAP3K14, MAP3K20, MAP3K4, MAP3K5, MAP3K7, MAP3K7CL, MAP4, MAP4K4, MAP4K5, MAPK10, MAPK9, MAPKAP1, MAPRE2, MAPRE3, MARCKS, MAST2, MAST4, MATCAP2, MB, MB21D2, MBD5, MBL2, MBNL2, MBP, MBTPS2, MCC, MCF2L2, MCMBP, MCUR1, MDFIC, ME1, ME3, MEAK7, MECOM, MED12L, MED15, MED27, MEF2C, MEGF10, MEIS1, METAP1, METRN, METRNL, METTL15, METTL21C, METTL27, METTL8, MEX3B, MFSD2B, MGAT4C, MGAT5B, MGLL, MICAL2, MICALL1, MICU2, MID1, MIMS1, MIOS, MKLN1, MLPH, MMADHC, MMP16, MMP20, MN1, MNAT1, MOGAT1, MOXD1, MPDZ, MRPL13, MRPL33, MRPL45, MRPS22, MRPS25, MRTFA, MSI1, MSI2, MSL2, MSL3, MSRB3, MTBP, MTCL1, MTHFD1L, MTHFD2L, MTMR1, MTMR2, MTURN, MTUS2, MTX3, MYBPH, MYEOV, MYF6, MYH9, MYL1, MYL12B, MYL2, MYLK, MYO10, MYO16, MYO18B, MYO1E, MYO5A, MYO9B, MYOF, MYOM3, MYPN, MYSM1, MYZAP, N4BP1, NAA20, NABP1, NAV2, NAV3, NBPF10, NBPF20, NCAM1, NCOA3, NCOA7, NDFIP1, NDFIP2, NDST1, NDUFA11, NDUFA12, NDUFAF2, NDUFB5, NDUFV2, NEBL, NEDD1, NEDD4, NEDD4L, NEDD9, NEGR1, NEK10, NEK11, NEK6, NEK8, NEUROD1, NF1, NF2, NFATC3, NFIA, NFIB, NFKB1, NHSL1, NIBAN2, NIN, NINJ2, NIPA2, NIPAL3, NIPBL, NKIRAS1, NKX2-4, NKX6-3, NLN, NMBR, NMD3, NMNAT2, NMT2, NNMT, NOAZFP, NOC3L, NOCT, NOG, NOL6, NOTCH2, NOVA1, NOVA2, NOX3, NPAS2, NPAS3, NPIPA3, NPIPB13, NPL, NPPB, NPTN, NR1I2, NR3C1, NR3C2, NRCAM, NRG3, NRIP1, NRP1, NRXN3, NSFL1C, NSMAF, NT5DC3, NT5E, NTM, NTRK2, NUAK1, NUDCD3, NUDT12, NUP210, NUP214, NUP93, NWD2, NXN, NXNL2, NXPH2, OAZ2, ODAPH, OLFML2A, OR10V1, OR4C46, OR8D1, ORMDL3, OSBPL3, OSBPL6, OSBPL9, OSER1, OSMR, OSTC, OSTF1, OXR1, OXSM, OXSR1, P2RX4, P2RX7, P3H2, PACRG, PACS1, PADI2, PAG1, PALM2AKAP2, PALMD, PANK1, PAQR8, PARD3, PARD3B, PARD6B, PARVA, PATJ, PAX8, PBRM1, PBX1, PCDH10, PCDH15, PCDH17, PCDH9, PCID2, PCNX1, PCSK2, PCSK5, PCTP, PDCD1LG2, PDE1A, PDE1C, PDE3A, PDE4B, PDE4D, PDE4DIP, PDE7A, PDE7B, PDE8B, PDE9A, PDGFB, PDGFC, PDGFRA, PDP1, PDSS1, PEAK1, PEDS1-UBE2V1, PEPD, PEX14, PFDN1, PFKP, PGAP1, PGCKA1, PGRMC2, PHACTR1, PHAF1, PHB1, PHF20, PHKB, PHLDB2, PHLPP1, PHLPP2, PHYHD1, PICALM, PIGP, PIK3C2A, PIK3CG, PIM1, PIP4K2A, PISD, PITPNC1, PITRM1, PJA2, PKD1L2, PLAAT1, PLAC1, PLAU, PLCB4, PLCE1, PLD5, PLEKHA2, PLEKHA5, PLEKHA7, PLEKHG1, PLEKHG7, PLEKHO1, PLET1, PLK2, PLOD2, PLS1, PLSCR5, PLXNA2, PLXNC1, PM20D2, PMFBP1, PMS1, PNMA2, PODXL, POFUT2, POLQ, POLR3B, PON1, POPDC3, POSTN, POU3F2, POU3F4, POU4F3, POU5F1B, PPARGC1A, PPFIA2, PPL, PPP1R12A, PPP1R12B, PPP1R14C, PPP1R17, PPP1R3C, PPP1R3G, PPP1R9A, PPP2R2B, PPP4R1, PPP6R3, PRAG1, PRCP, PRDM2, PRDX6, PREP, PRF1, PRICKLE1, PRICKLE2, PRIM2, PRKAB2, PRKACB, PRKAG2, PRKCA, PRKCB, PRKCE, PRKCH, PRKCZ, PRKRIP1, PRL, PRNP, PROM1, PRR16, PRR5L, PRSS23, PRSS38, PRTG, PRUNE2, PSAP, PSD3, PSMB2, PSMG2, PSTK, PTBP2, PTCD3, PTDSS1, PTGR2, PTHLH, PTK2, PTN, PTPN1, PTPN14, PTPRB, PTPRC, PTPRD, PTPRE, PTPRG, PTPRJ, PTPRK, PTRH2, PTX3, PUM3, PWWP2A, PXDC1, PYDC2, QKI, RAB10, RAB11FIP1, RAB28, RAB30, RAB3IP, RAB42, RABGAP1L, RAD18, RAD23B, RAD51B, RADIL, RAF1, RAI14, RALGAPA2, RALY, RANBP3L, RANGAP1, RAP1B, RAPGEF2, RAPGEF4, RARB, RARS1, RASAL2, RASEF, RASGRP3, RASSF10, RASSF6, RASSF8, RBBP8, RBFOX2, RBM19, RBM20, RBMS2, RBMS3, RBPJ, RC3H1, RDH14, RDX, RECK, REEP3, RERE, RFC3, RFLNA, RFPL4B, RFX8, RGL1, RGMB, RGS1, RGS12, RGS4, RGS6, RHOBTB1, RHOBTB3, RHOJ, RIMKLB, RIMS2, RIOK3, RIPK2, RIPOR2, RLN2, RMI2, RMND5A, RMP64, RND3, RNF11, RNF113B, RNF144A, RNF145, RNF180, RNF181, RNF19A, RNF216, RNF220, RNF24, RNF43, RNLS, ROBO1, RORB, RP9, RPE65, RPEL1, RPH3A, RPL22L1, RPN2, RPS14, RPS23, RPS27, RPS27A, RPS29, RPS6KA3, RPTOR, RRAS, RRAS2, RSRC2, RTN4, RUBCN, RUFY4, RUNX1, RUNX2, RUSC2, RYBP, RYR3, S100A10, SAE1, SALL1, SAMD13, SAMD4A, SAMD9, SATB2, SBF2, SCAF8, SCG2, SCHIP1, SCIN, SCLT1, SCN8A, SCNN1B, SCTR, SDC2, SDK1, SEC11C, SEC14L1, SEC16B, SEC22B, SEL1L, SEMA3A, SEMA3B, SEMA3C, SEMA3D, SEMA3E, SEMA6A, SEMA7A, SEPTIN11, SERP2, SERPINB1, SERPINE1, SESN3, SETD2, SFI1, SFMBT2, SFRP1, SFRP4, SFXN5, SGK1, SGMS2, SGO1, SH3BP4, SH3RF1, SH3RF2, SH3TC2, SHB, SHISA9, SHOC1, SHROOM3, SIAH3, SIGLEC15, SKA2, SKAP1, SLC12A8, SLC16A7, SLC17A5, SLC1A3, SLC1A7, SLC20A2, SLC22A16, SLC22A23, SLC22A5, SLC24A1, SLC24A2, SLC25A18, SLC25A26, SLC25A3, SLC25A45, SLC26A9, SLC2A12, SLC2A3, SLC2A8, SLC30A5, SLC35F1, SLC35F2, SLC35F6, SLC38A1, SLC38A11, SLC39A10, SLC3A1, SLC44A3, SLC45A1, SLC4A2, SLC4A7, SLC66A3, SLC6A20, SLC7A5, SLC8A1, SLF2, SLFN12, SLIT2, SLIT3, SMAD2, SMAD3, SMAD6, SMAD7, SMARCA1, SMKR1, SMNDC1, SMS, SMURF2, SMYD2, SMYD3, SNAI1, SND1, SNRPE, SNTB1, SNTG1, SNU13, SNX16, SNX18, SNX19, SNX24, SNX25, SNX8, SOCS3, SOCS6, SOHLH2, SORBS1, SORBS2, SORD, SOS2, SOST, SOWAHC, SOX2, SOX21, SOX9, SPAAR, SPAG9, SPATA13, SPATA31D1, SPATA46, SPATS2L, SPCS3, SPEN, SPIDR, SPIN1, SPIN4, SPIRE1, SPMIP3, SPOPL, SPP1, SPP2, SPRED2, SPRY1, SPRY2, SPRY3, SPRY4, SPTAN1, SPTBN1, SPTBN5, SPTLC3, SRFBP1, SRGAP1, SRGAP2, SRGAP2C, SRPX, SRSF3, SSH1, ST3GAL1, ST3GAL3, ST3GAL5, ST6GALNAC5, STAB2, STAC, STARD13, STAT5A, STING1, STK10, STK17A, STK24, STK3, STK31, STK32A, STK32B, STK4, STK40, STMP1, STON2, STPG4, STT3B, STXBP6, SUCLG2, SUGCT, SULF1, SULF2, SULT1A1, SULT1C4, SUPT7L, SVIL, SYN3, SYNC, SYNDIG1, SYNE1, SYNJ2, SYNM, SYNPO, SYT1, SYTL2, TAB3, TADA1, TAGLN2, TANC1, TANC2, TAPT1, TASP1, TBC1D10B, TBC1D14, TBC1D2, TBC1D22A, TBC1D23, TBC1D4, TBC1D7, TBC1D8, TBCE, TBK1, TBX19, TBX3, TBXT, TCEA1, TCF12, TCF4, TCF7L2, TCIM, TEAD1, TECPR1, TEK, TENM2, TENM3, TENM4, TENT4B, TES, TET2, TEX2, TEX26, TFAM, TFAP2C, TFDP2, TGFA, TGFBR2, TGFBR3, TGM2, TGM5, THADA, THAP2, THBS1, THRB, THSD4, TIAM1, TIAM2, TIGD6, TIMCC, TK2, TLE1, TLE4, TLN2, TLR4, TM4SF1, TM4SF18, TM4SF4, TMCC1, TMCC2, TMCO4, TMED10, TMED7, TMEFF2, TMEM106B, TMEM123, TMEM130, TMEM131, TMEM131L, TMEM14B, TMEM158, TMEM161B, TMEM170B, TMEM174, TMEM178A, TMEM200A, TMEM200C, TMEM212, TMEM217, TMEM232, TMEM265, TMEM38B, TMEM43, TMEM45A, TMEM45B, TMEM52B, TMEM53, TMEM61, TMEM64, TMEM65, TMEM67, TMEM87B, TMOD3, TMPRSS5, TMSB10, TMTC3, TMTC4, TMX3, TNC, TNFAIP1, TNFRSF19, TNFSF18, TNFSF4, TNFSF8, TNP1, TNRC6A, TNRC6B, TNS3, TOM1L2, TOP1, TOX, TP63, TPBG, TPCN2, TPD52L1, TPM1, TPRA1, TPRG1, TPTE, TRAK1, TRAM1L1, TRIB2, TRIL, TRIM25, TRIM33, TRIM37, TRIM42, TRIM43, TRIM45, TRIM5, TRIM55, TRIM56, TRIM69, TRIO, TRIOBP, TRIP11, TRNP1, TRPM3, TRPS1, TSC22D2, TSEN15, TSHZ2, TSN, TSPAN12, TSPAN2, TSPAN8, TSPAN9, TSPYL5, TTBK2, TTC3, TTC32, TTC7A, TTC7B, TUBB2A, TUBB6, TULP4, TXK, TXN2, TXNDC2, TXNRD1, TXNRD2, UAP1, UBAC2, UBAP1, UBAP2, UBASH3B, UBE2E1, UBE2E3, UBE2H, UBE2J2, UBE3D, UBR4, UBXN7, ULK4, UMODL1, UNC5C, UNC5CL, UQCC1, UQCC5, UQCRHL, USP12, USP18, USP25, USP39, USP54, USP6NL, UTRN, UTS2B, UVRAG, UXS1, VAMP5, VANGL1, VAT1L, VAV3, VCAM1, VCL, VGLL2, VGLL3, VGLL4, VIT, VMP1, VNN2, VOPP1, VPS13B, VPS18, VPS37C, VPS50, VPS53, VSIR, VSTM2L, VWCE, VWF, VXN, WARS2, WDFY2, WDFY3, WDR19, WDR48, WDR75, WEE1, WFDC3, WFS1, WIPF1, WNT3, WWC1, WWC2, WWP2, WWTR1, XAF1, XIRP2, XPA, XPO6, XRCC4, YTHDF3, ZBED1, ZBED11, ZBTB18, ZBTB20, ZBTB38, ZBTB5, ZCCHC14, ZCCHC8, ZFAND3, ZFAND6, ZFHX3, ZFHX4, ZFP36L1, ZFP36L2, ZFP64, ZG16B, ZHX2, ZIC4, ZMAT4, ZMIZ1, ZMIZ2, ZMYND11, ZMYND8, ZNF280D, ZNF362, ZNF365, ZNF366, ZNF367, ZNF385D, ZNF431, ZNF462, ZNF469, ZNF488, ZNF502, ZNF507, ZNF516, ZNF521, ZNF529, ZNF562, ZNF582, ZNF608, ZNF621, ZNF628, ZNF648, ZNF655, ZNF658, ZNF703, ZNF706, ZNF714, ZNF716, ZNF792, ZNF804A, ZNF860, ZNF92, ZP3, ZSCAN25, ZSWIM6, ZXDA
Column: supp_gad.338681.120_Supplemental_Table_S3.xlsx-S3D_Peaks_2SAYAP1_HA-Unnamed_11
Caption: Supplemental Material

Paper: PMC7397849 (part 3 of 10)
